Paper: PMC12255943
Source: Rummagene, which extracts columns of genes from supplementary tables. Genes are given as human symbols even where the study used another organism, and not in the table's order.

Column: NIHMS2090956-supplement-Supplementary_Material.docx-3-Target
Genes (5): CCL11 CCL24 IL13 IL5 IL6
